Paper: PMC11186767
Gene lists read by software from the paper's tables and supplementary files (Rummagene). Names were converted to human gene symbols, whatever the organism studied; row order is not kept.

Column: 41591_2024_3039_MOESM3_ESM.xlsx-Supplemental_Table_5-Supplemental_Table_5_Recalibrated_LASSO_model_coefficients_for_use_in_UK_Biobank; 41591_2024_3039_MOESM3_ESM.xlsx-Supplemental_Table_11-Supplemental_Table_11_Recalibrated_LASSO_model_coefficients_from_Supplemental_Table_11_for_use_in_UK_Biobank
Genes (1239): AARSD1, ABHD14B, ABL1, ACAA1, ACAN, ACE2, ACOX1, ACP5, ACP6, ACTN4, ACVRL1, ACY1, ADA, ADA2, ADAM15, ADAM22, ADAM23, ADAM8, ADAMTS13, ADAMTS15, ADCYAP1R1, ADGRB3, ADGRE2, ADGRE5, ADGRG1, ADGRG2, ADH4, ADM, AFP, AGER, AGR2, AGR3, AGRN, AGRP, AGXT, AHCY, AHSP, AIF1, AIFM1, AK1, AKR1B1, AKR1C4, AKT1S1, AKT3, ALCAM, ALDH1A1, ALDH3A1, ALPP, AMBP, AMIGO2, AMN, AMY2A, AMY2B, ANG, ANGPT1, ANGPT2, ANGPTL1, ANGPTL3, ANGPTL4, ANGPTL7, ANKRD54, ANPEP, ANXA10, ANXA11, ANXA3, ANXA4, ANXA5, AOC1, AOC3, APBB1IP, APEX1, APLP1, APOH, APOM, APP, APRT, AREG, ARG1, ARHGAP1, ARHGAP25, ARNT, ARSA, ARSB, ART3, ARTN, ASAH2, ASGR1, ATG4A, ATOX1, ATP5IF1, ATP5PO, ATXN10, AZU1, B4GALT1, BACH1, BAG3, BAG6, BAIAP2, BAMBI, BCAM, BCAN, BGN, BID, BIN2, BIRC2, BLMH, BLVRB, BMP4, BMP6, BOC, BPIFB1, BRK1, BSG, BST1, BST2, BTC, BTN2A1, BTN3A2, C1QTNF1, C2, C2CD2L, C4BPB, CA1, CA11, CA12, CA13, CA2, CA3, CA4, CA5A, CA6, CA9, CALB1, CALB2, CAMKK1, CANT1, CAPG, CARHSP1, CASP10, CASP2, CASP3, CASP8, CBLIF, CBLN4, CCDC80, CCL11, CCL13, CCL14, CCL15, CCL16, CCL17, CCL18, CCL19, CCL2, CCL20, CCL21, CCL22, CCL23, CCL24, CCL25, CCL26, CCL27, CCL28, CCL3, CCL5, CCL7, CCL8, CCN1, CCN2, CCN3, CCN4, CCN5, CCS, CCT5, CD109, CD14, CD163, CD177, CD200, CD200R1, CD207, CD209, CD22, CD244, CD27, CD274, CD28, CD2AP, CD300C, CD300E, CD300LF, CD300LG, CD33, CD34, CD38, CD4, CD40LG, CD46, CD48, CD5, CD55, CD58, CD59, CD6, CD63, CD69, CD70, CD74, CD79B, CD83, CD84, CD8A, CD93, CD99L2, CDC37, CDCP1, CDH1, CDH15, CDH17, CDH2, CDH3, CDH5, CDH6, CDHR1, CDHR5, CDKN1A, CDKN2D, CDNF, CDON, CDSN, CEACAM21, CEACAM3, CEACAM8, CEBPB, CEP20, CEP43, CERT1, CES1, CES3, CETN2, CFC1, CGA, CGREF1, CHAC2, CHEK2, CHGB, CHI3L1, CHIT1, CHL1, CHMP1A, CHRDL1, CHRDL2, CKAP4, CLC, CLEC10A, CLEC11A, CLEC1A, CLEC1B, CLEC4A, CLEC4C, CLEC4D, CLEC4G, CLEC6A, CLEC7A, CLMP, CLPP, CLPS, CLSTN1, CLSTN2, CLTA, CLUL1, CNDP1, CNPY4, CNTN1, CNTN2, CNTN3, CNTN4, CNTN5, CNTNAP2, COL18A1, COL1A1, COL6A3, COL9A1, COLEC12, COMP, COMT, COPE, COX5B, CPA1, CPA2, CPB1, CPE, CPM, CPPED1, CPVL, CPXM1, CR2, CRACR2A, CRADD, CREG1, CRH, CRHBP, CRIM1, CRIP2, CRIPTO, CRISP2, CRKL, CRLF1, CRNN, CRTAC1, CRTAM, CSF1, CSF2RA, CSF3, CST3, CST5, CST6, CST7, CSTB, CTF1, CTRB1, CTRC, CTSB, CTSC, CTSF, CTSH, CTSO, CTSS, CTSV, CTSZ, CX3CL1, CXADR, CXCL1, CXCL10, CXCL11, CXCL12, CXCL13, CXCL14, CXCL16, CXCL17, CXCL3, CXCL5, CXCL6, CXCL8, CXCL9, DAB2, DAG1, DAPP1, DARS1, DBI, DBNL, DCN, DCTN2, DCTN6, DCTPP1, DCXR, DDAH1, DDC, DDR1, DECR1, DFFA, DIABLO, DKK1, DKK3, DKK4, DKKL1, DLK1, DLL1, DNAJA2, DNAJB1, DNAJB8, DNER, DNPH1, DOK2, DPEP1, DPEP2, DPP10, DPP4, DPP6, DPP7, DPT, DPY30, DRAXIN, DSC2, DSG2, DSG3, DSG4, DUSP3, EBAG9, ECE1, EDA2R, EDAR, EDIL3, EFEMP1, EFNA1, EFNA4, EGF, EGFR, EGLN1, EIF4B, EIF4EBP1, EIF4G1, EIF5A, ENAH, ENG, ENO1, ENO2, ENPP2, ENPP5, ENPP7, ENTPD2, ENTPD5, ENTPD6, EPHA1, EPHA10, EPHA2, EPHB4, EPHB6, EPHX2, EPO, EPS8L2, ERBB2, ERBB3, ERBB4, EREG, ERP44, ESAM, ESM1, EZR, F11R, F3, F7, F9, FABP1, FABP2, FABP4, FABP5, FABP6, FABP9, FADD, FAM3B, FAM3C, FAP, FAS, FASLG, FBP1, FCAR, FCER2, FCGR2A, FCGR2B, FCGR3B, FCN2, FCRL1, FCRL2, FCRL3, FCRL5, FCRL6, FCRLB, FEN1, FETUB, FGF19, FGF2, FGF23, FGF5, FGFBP1, FGFR2, FGR, FHIT, FIS1, FKBP1B, FKBP4, FKBP5, FKBP7, FLI1, FLRT2, FLT1, FLT3, FLT3LG, FLT4, FMR1, FOLR1, FOLR2, FOLR3, FOXO1, FOXO3, FRZB, FST, FSTL3, FUCA1, FURIN, FUT8, FXN, GAL, GALNT10, GALNT2, GALNT3, GAS6, GBP2, GCG, GCNT1, GDF15, GDF2, GDNF, GFAP, GFER, GFRA1, GFRA2, GFRA3, GGA1, GGH, GGT5, GH1, GH2, GHRL, GKN1, GLO1, GLRX, GLT8D2, GMPR, GNE, GNLY, GOLM2, GP1BA, GP6, GPC1, GPC5, GPNMB, GPR37, GRAP2, GRK5, GRN, GRPEL1, GSTA1, GSTA3, GSTP1, GUSB, GZMA, GZMB, GZMH, HAGH, HAO1, HARS1, HAVCR1, HAVCR2, HBEGF, HBQ1, HCLS1, HDGF, HEBP1, HEXIM1, HGF, HGS, HK2, HLA-E, HMBS, HMOX1, HMOX2, HNMT, HNRNPK, HPCAL1, HPGDS, HS3ST3B1, HS6ST1, HSD11B1, HSP90B1, HSPA1A, HSPB1, HSPB6, HSPG2, HTRA2, HYAL1, HYOU1, ICA1, ICAM1, ICAM2, ICAM3, ICAM4, ICAM5, ICOSLG, IDI2, IDS, IDUA, IFNG, IFNGR1, IFNGR2, IFNL1, IFNLR1, IGF1R, IGF2R, IGFBP1, IGFBP2, IGFBP3, IGFBP4, IGFBP6, IGFBP7, IGFBPL1, IGSF3, IGSF8, IKBKG, IL10, IL10RA, IL10RB, IL11, IL12B, IL12RB1, IL13, IL13RA1, IL15, IL15RA, IL16, IL17A, IL17C, IL17D, IL17F, IL17RA, IL17RB, IL18, IL18BP, IL18R1, IL18RAP, IL19, IL1A, IL1B, IL1R1, IL1R2, IL1RAP, IL1RN, IL2, IL20, IL20RA, IL22RA1, IL24, IL2RA, IL2RB, IL32, IL33R, IL34, IL36R, IL3RA, IL4, IL4R, IL5, IL5RA, IL6, IL6R, IL6ST, IL7, IL7R, ILKAP, IMPA1, ING1, INHBC, IRAG2, IRAK4, ISLR2, ISM1, ITGA11, ITGA5, ITGA6, ITGAM, ITGB1, ITGB1BP2, ITGB2, ITGB5, ITGB6, ITGB7, ITM2A, IVD, JAM2, JCHAIN, JUN, KAZALD1, KDR, KEL, KIFBP, KIR2DL3, KIR3DL1, KIRREL2, KIT, KITLG, KLB, KLK10, KLK11, KLK12, KLK13, KLK14, KLK4, KLK6, KLK8, KLRB1, KRT14, KRT18, KRT19, KRT5, KYAT1, KYNU, L1CAM, LACTB2, LAG3, LAIR1, LAIR2, LAMA4, LAP3, LAT, LAT2, LAYN, LBP, LCN2, LDLR, LEFTY2, LEP, LEPR, LGALS1, LGALS3, LGALS4, LGALS8, LGALS9, LGMN, LHB, LIF, LIFR, LILRA2, LILRA5, LILRB1, LILRB2, LILRB4, LILRB5, LPCAT2, LPL, LPO, LRIG1, LRP1, LRP11, LRPAP1, LRRC25, LRRN1, LSM1, LSP1, LTA, LTA4H, LTBR, LTO1, LXN, LY6D, LY75, LY9, LYN, LYPD1, LYPD3, LYPD8, MAD1L1, MAEA, MAGED1, MANF, MANSC1, MAP2K6, MAP4K5, MAPK9, MAPT, MARCO, MASP1, MATN2, MATN3, MAX, MB, MCAM, MDGA1, MDK, MEGF10, MEPE, MERTK, MESD, MET, METAP1, METAP1D, METAP2, MFAP3, MFAP5, MFGE8, MGMT, MIA, MIF, MILR1, MITD1, MLN, MME, MMP1, MMP10, MMP12, MMP13, MMP3, MMP7, MMP8, MMP9, MNDA, MOG, MPI, MPIG6B, MPO, MSLN, MSMB, MSR1, MSRA, MSTN, MUC16, MVK, MYOC, MZB1, NAAA, NADK, NAMPT, NBL1, NCAM1, NCAM2, NCAN, NCF2, NCK2, NCR1, NDRG1, NECTIN2, NECTIN4, NEFL, NELL1, NELL2, NFASC, NFATC1, NFKBIE, NGF, NID1, NID2, NMNAT1, NOS3, NOTCH1, NOTCH3, NPDC1, NPM1, NPPB, NPPC, NPTN, NPTX1, NPTXR, NPY, NRCAM, NRP1, NRP2, NSFL1C, NT5C3A, NT5E, NTF3, NTF4, NTRK2, NTRK3, NUB1, NUCB2, NUDC, NUDT2, NUDT5, NXPH1, OBP2B, OGFR, OGN, OLR1, OMD, OMG, OPTC, OSCAR, OSM, OSMR, OXT, P4HB, PADI2, PADI4, PAEP, PAK4, PAM, PAPPA, PARK7, PARP1, PCDH1, PCDH17, PCOLCE, PCSK9, PDCD1, PDCD1LG2, PDCD5, PDCD6, PDGFA, PDGFB, PDGFC, PDGFRA, PDGFRB, PDP1, PEAR1, PEBP1, PECAM1, PFDN2, PGF, PGLYRP1, PHOSPHO1, PI3, PIGR, PIK3AP1, PIK3IP1, PILRA, PKLR, PLA2G10, PLA2G1B, PLA2G2A, PLA2G4A, PLA2G7, PLAT, PLAU, PLAUR, PLIN3, PLPBP, PLTP, PLXDC1, PLXNA4, PLXNB2, PLXNB3, PMVK, PNLIPRP2, PNPT1, PODXL2, POLR2F, PON2, PPCDC, PPIB, PPM1A, PPME1, PPP1R2, PPP1R9B, PPP3R1, PPY, PQBP1, PRCP, PRDX1, PRDX3, PRDX5, PRDX6, PRKAR1A, PRKCQ, PRKRA, PRL, PROC, PROK1, PRSS2, PRSS27, PRSS8, PRTFDC1, PRTG, PRTN3, PSG1, PSIP1, PSMA1, PSMD9, PSME1, PSME2, PSMG3, PSPN, PTEN, PTGDS, PTH1R, PTK7, PTN, PTPN1, PTPN6, PTPRS, PTS, PTX3, PVR, QDPR, QPCT, RAB37, RAB6A, RAB6B, RABEPK, RABGAP1L, RAD23B, RANGAP1, RARRES1, RARRES2, RASA1, RASSF2, RBKS, RBP2, RBP5, REG1A, REG1B, REG3A, REG4, RELT, REN, RET, RETN, RGMA, RGMB, RGS8, RHOC, RIGI, RILP, RNASE3, RNASET2, RNF41, ROBO1, ROBO2, ROR1, RP2, RRM2, RRM2B, RSPO1, RSPO3, RTN4R, RUVBL1, RWDD1, S100A11, S100A12, S100A16, S100A4, S100P, SCARA5, SCARB1, SCARB2, SCARF1, SCARF2, SCG3, SCGN, SCLY, SCP2, SELE, SELP, SELPLG, SEMA4C, SEMA4D, SEMA7A, SERPINA11, SERPINA12, SERPINA9, SERPINB1, SERPINB5, SERPINB8, SERPINB9, SERPINE1, SETMAR, SEZ6L, SEZ6L2, SF3B4, SFRP1, SFTPD, SH2B3, SH2D1A, SHMT1, SIAE, SIGLEC1, SIGLEC15, SIGLEC5, SIGLEC6, SIGLEC7, SIGLEC9, SIRPA, SIRPB1, SIRT2, SIRT5, SIT1, SLAMF1, SLAMF6, SLAMF7, SLAMF8, SLIT2, SLITRK2, SLITRK6, SMAD1, SMAD5, SMOC1, SMOC2, SMPD1, SMPDL3A, SNAP23, SNAP29, SNCG, SOD1, SOD2, SORCS2, SORD, SORT1, SOST, SPARC, SPARCL1, SPINK1, SPINK4, SPINK5, SPINK6, SPINT1, SPINT2, SPOCK1, SPON1, SPON2, SPP1, SRC, SRP14, SRPK2, SSB, ST3GAL1, ST6GAL1, STAMBP, STAT5B, STC1, STC2, STIP1, STK24, STK4, STX4, STX6, STX8, SUGT1, SULT1A1, SULT2A1, SUMF2, SUSD1, TACC3, TACSTD2, TAFA5, TANK, TARBP2, TBC1D5, TBCB, TBCC, TCL1A, TCL1B, TCN2, TEK, TFF1, TFF2, TFF3, TFPI, TFPI2, TFRC, TGFB1, TGFBI, TGFBR2, TGFBR3, TGM2, THBS2, THBS4, THOP1, THPO, THY1, TIA1, TIE1, TIGAR, TIMP1, TIMP3, TIMP4, TINAGL1, TLR3, TMPRSS15, TMPRSS5, TNC, TNF, TNFAIP8, TNFRSF10A, TNFRSF10B, TNFRSF11A, TNFRSF11B, TNFRSF12A, TNFRSF13B, TNFRSF13C, TNFRSF14, TNFRSF19, TNFRSF1A, TNFRSF1B, TNFRSF21, TNFRSF4, TNFRSF6B, TNFRSF8, TNFRSF9, TNFSF10, TNFSF11, TNFSF12, TNFSF13B, TNFSF14, TNNI3, TNR, TNXB, TP53, TPMT, TPP1, TPPP3, TPSAB1, TPT1, TREM2, TREML2, TRIAP1, TRIM21, TRIM5, TSLP, TST, TXLNA, TXNDC15, TXNDC5, TXNRD1, TYMP, TYRO3, UBAC1, ULBP2, UMOD, USO1, USP8, UXS1, VASN, VAT1, VCAM1, VCAN, VEGFA, VEGFC, VEGFD, VIM, VNN2, VPS53, VSIG4, VSIR, VSTM1, VSTM2L, VTA1, VWA1, VWC2, VWF, WARS1, WAS, WFDC2, WFIKKN1, WFIKKN2, WIF1, WWP2, XCL1, XG, XRCC4, YES1, ZBTB16

Column: 41591_2024_3039_MOESM3_ESM.xlsx-Supplemental_Table_6-Supplemental_Table_6_LASSO_model_coefficients_for_the_recalibrated_top_21_proteomic_CRF_score
Genes (21): APEX1, CA6, CDNF, CNDP1, CRISP2, DBI, EFEMP1, EGFR, FABP4, GDF15, LEP, MB, MSMB, NTRK3, RARRES2, RGMA, RGMB, SCARA5, SERPINA11, SPON1, ST3GAL1

Column: 41591_2024_3039_MOESM3_ESM.xlsx-Supplemental_Table_14-Unnamed_14
Genes (29): ANGPT2, ART3, ATF6, B4GALT2, BMP6, CD209, COL3A1, DSG2, EBAG9, ERAP2, FABP3, FAP, FBXL4, GAA, HPCAL1, KLK10, LSAMP, MFAP4, MMP7, PLA2G2A, PRSS57, RPS3, SERPINF1, SMOC2, SVEP1, THSD1, TNNI3, TREM2, TST
